Paper: PMC5814004
Gene lists read by software from the paper's tables and supplementary files (Rummagene). Names were converted to human gene symbols, whatever the organism studied; row order is not kept.

Column: pone.0193009.s005.xlsx-Sheet1-Unnamed_8
Caption: that mapped to the X chromosome. All annotated mapped sex-biased genes are reported in **S5 Table**  Results from mapping differentially expressed genes to the O. mykiss genome.(XLSX)  Click here for additional data file
Genes (728): ABHD17A ACSF2 ACSL4 ADAM11 ADAMTS8 ADCY5 ADGRL2 ADRA2A AFDN AGK AGTR2 AHR AIFM3 ALDH1A2 ALDOC ALG3 ALX4 AMFR AMIGO1 AMPD1 AMPD3 ANGPTL3 ANKIB1 ANKLE1 ANKRD22 ANKRD60 ANKS1A ANLN ANOS1 ANTKMT ANXA13 ANXA3 APCDD1 AQP12A ARHGAP10 ARHGAP18 ARHGAP22 ARHGAP32 ARHGAP39 ARHGEF12 ARL2 ARRDC1 ATG16L2 ATL2 ATP10D ATP2A1 ATXN1 AURKB AVPI1 BAG6 BAIAP2L1 BARHL1 BARHL2 BAZ2B BCAM BCL11B BCL6 BCO2 BCR BEGAIN BEND6 BGN BHLHE41 BICD2 BICDL1 BLVRB BMP7 BOK BPTF BRD3 BRICD5 BRINP3 BSN BTN2A2 BUB1 BUB1B BYSL C10orf88 C3 C6 CA10 CABP1 CABP7 CACNA1A CACNA1D CACNA1I CACNA2D4 CACNB1 CADPS CALCRL CALD1 CAMK1G CANX CAPN5 CARD10 CARMIL3 CARTPT CASQ1 CAV2 CBLN1 CBX2 CCN1 CCNB1 CCNB3 CCNE1 CCNE2 CCNF CCNT1 CCT8 CD163L1 CDC20 CDC42EP3 CDH2 CDH20 CDK2 CDK5R1 CELF2 CELSR1 CELSR2 CENPE CEP170B CFDP1 CGAS CHAF1B CHD7 CHD8 CHN1 CHRNA1 CIMAP2 CIMIP2B CKAP2L CLCN6 CLDN4 CNKSR2 CNP CNR1 COCH COG4 COL10A1 COL11A1 COL18A1 COL2A1 COL9A3 COX6B1 COXFA4L3 CRABP1 CRB1 CREB1 CRISPLD2 CROCC CRTC3 CRYGS CSRNP3 CYB5A CYP1A1 CYP2A7 DAB2IP DACT3 DCHS1 DCK DDIT3 DDX31 DDX42 DECR1 DENND5B DEPDC1 DGKZ DHX32 DICER1 DIP2B DLG1 DLGAP1 DLGAP5 DLL1 DMBX1 DNA2 DPP10 DRD3 DRGX DTX1 DYNC2I2 DYNLT1 E2F3 EBF3 ECH1 EDIL3 EEF1E1 EEPD1 EFCAB6 EGR3 EIF3D EIF4B EMB EMC3 EMID1 EML2 EMX2 EN1 EN2 ENOX2 EPHA5 EPOR EPS8L2 ERICH6 ESRP1 ETS1 ETV1 EZR F7 FAIM2 FAM171B FAM241A FAM3A FAM43A FAM47E-STBD1 FAM53A FANCD2 FAT2 FBLN7 FGF12 FGF8 FLRT2 FMR1 FN1 FOS FOSL2 FOXB1 FOXP2 FRMPD4 FSIP1 FTH1 FURIN FYB1 FYTTD1 FZD10 FZD3 FZR1 GABPB2 GABRA1 GABRR2 GAL3ST3 GALNT18 GALNT5 GALR2 GATA2 GBX1 GCH1 GCLC GDF10 GDPD5 GFM2 GH1 GINS2 GJB2 GNAQ GNAS GNRHR GP1BB GPANK1 GPHN GPNMB GPR45 GPRIN2 GRIA2 GRIA3 GRID2IP GRIK2 GRIK5 GRIP2 GRK5 GRM2 GRM4 GRM5 GSN GUCY1A1 GUCY2F HAUS8 HDGF HECTD2 HELLS HELT HERC1 HHATL HHIPL1 HIBCH HIF1A HMGB2 HNRNPUL2 HOXA2 HOXB3 HOXB5 HOXC5 HOXC6 HPS1 HS3ST3A1 HSDL1 HSPA8 HTR1D IDE IER5L IFI30 IFT81 IGF2R IGSF9 IL12B IL16 IL33R IQGAP3 IQSEC2 IQSEC3 ISL2 ITGA6 IVNS1ABP JPH2 KCMF1 KCNG3 KCNH1 KCNN3 KCNS2 KIAA1217 KIF11 KIF18A KIF20B KIF26B KIF2C KIRREL3 KITLG KLC1 KLF4 KLHDC7A KLHDC8A KLHL10 KMT5A KMT5B KPNA3 KRT18 L1CAM LASP1 LBR LDLRAP1 LEAP2 LECT2 LEF1 LGR4 LHX2 LHX9 LIX1 LMO1 LMX1B LONRF2 LOX LRRC8C LRRC9 LRRN1 LUC7L LYPD1 LYPD6B LZTS1 MACROH2A1 MAFA MAFB MAGI1 MAGI3 MALT1 MAN1B1 MAN2C1 MAP10 MAP7D1 MAPK11 MATN4 MB21D2 MC3R MCM10 MCM3 MCM5 MCM6 MCM7 MEIS2 METTL27 MEX3D MGAT5B MID1 MID2 MIF4GD MKI67 MOXD1 MPP4 MPRIP MRPL54 MRPS31 MRTFA MSX2 MTMR8 MTNR1A MYADML2 MYBL2 MYBPH MYH9 MYO1C MYO1D MYOF MYOM1 MYOM2 MYT1 MYT1L NAB2 NAV2 NCKAP5L NCOA3 NDNF NDUFAF1 NDUFV3 NECTIN3 NEK7 NES NEUROD1 NEUROD2 NFIA NFS1 NGFR NHLH2 NLRC3 NOC3L NODAL NOL9 NOTCH1 NOTUM NPAT NPFFR2 NPR1 NPR2 NRROS NRXN2 NRXN3 NT5C2 NTNG2 NUBPL OAF OLFM4 ONECUT2 ONECUT3 OPHN1 OPN4 OPN5 OPRD1 OPRM1 OSBP OSBPL1A OTOF OTOL1 OTUD7B OTX2 OXTR PALMD PANK4 PANX2 PANX3 PAPPA PAX6 PCBP3 PCDH10 PCDH7 PCDHAC2 PCSK2 PDE4D PDLIM4 PDZD4 PEX11A PEX11G PFKFB4 PFKM PGAP2 PHLDB1 PIF1 PIK3C2A PIP4P1 PKD1L2 PKP1 PLAC8L1 PLBD1 PLCL2 PLEC PLEKHA5 PLEKHO1 PLXNA2 PLXNB2 POC5 POU4F1 POU4F2 POU4F3 PPP1R14A PPP1R9A PPP3CA PRDM11 PRDM12 PRDM8 PRICKLE1 PRIM1 PRKCD PRKD2 PRKG2 PRL PRPS1 PRR16 PSMC5 PTCH1 PTF1A PTGER2 PTK2 PTPRA PTPRZ1 PTRH2 PVALB RAB1A RAB26 RAB34 RAB37 RABEPK RACGAP1 RALGPS1 RAP1GAP2 RARA RARB RASAL2 RASD2 RASGRP3 RASSF9 RBM18 RBMS3 RDH10 RERGL RGL1 RGS12 RGS5 RGS6 RHAG RHBDL3 RIMBP2 RIN2 RIOK3 RNF13 RNF151 RORA RORB RPE65 RPRM RRM1 RS1 RTKN2 RTL1 RTL9 RXFP2 RXFP3 RXRA RYR1 S100A4 SACM1L SAMD10 SATB1 SCAND3 SCGN SCRT1 SEMA3F SEMA4G SERP1 SERPINA1 SETD1A SEZ6 SFRP5 SGPL1 SH3GL1 SHH SHISA9 SHOX SHTN1 SIN3B SLA SLC12A9 SLC13A4 SLC16A1 SLC17A7 SLC20A1 SLC22A23 SLC25A42 SLC26A4 SLC27A6 SLC32A1 SLC38A5 SLC39A10 SLC4A3 SLC61A1 SLC6A1 SLC6A15 SLC71A2 SLITRK1 SMARCA2 SMARCAD1 SMC4 SMURF2 SNAI1 SNAP25 SNRK SNTG1 SORCS1 SORCS3 SOX14 SOX6 SP5 SPIDR SPON1 SPSB3 SPTBN1 SRGAP3 SRMS SSTR1 SSTR2 ST6GAL1 ST8SIA4 STAG2 STARD10 STARD13 STK32C STRBP STX1A SUN1 SV2C SYNE2 SYNPR TACR3 TAF6 TAFA1 TAL1 TANC2 TAOK2 TBC1D10C TBX1 TCHP TEAD4 TEP1 TESK2 TEX2 TFAP2A TFAP2B THAP12 TIAM2 TIMM22 TK2 TLR1 TLX3 TM2D2 TM9SF2 TMEM100 TMEM151B TMEM200A TMEM201 TMEM205 TMEM208 TMEM229A TMEM238 TMEM240 TMEM74 TMEM87A TMX3 TNFRSF10A TNFRSF6B TNKS TNNC1 TNXB TOP2B TOR2A TP53I11 TPM2 TPX2 TRHR TRIM11 TRIM39 TRNAU1AP TSHZ2 TSPEAR TTC4 TTYH3 TUBA3D TUBB4A UACA UBE2S UBXN10 UCMA UGGT1 UGT2A1 UHRF1 UMODL1 UNC79 UPRT USP24 USP43 USP6NL UTP14A VAMP2 VANGL2 VPS37D WDHD1 WDR26 WDR31 WDR36 WNT10B XIRP2 XPNPEP2 XTBD1 YDJC YEATS2 YWHAG ZC3H12C ZDHHC16 ZDHHC23 ZDHHC9 ZFP36 ZFP36L1 ZIC2 ZIC3 ZIC5 ZNF367 ZNF384 ZNF480 ZNF568 ZNF658 ZNF706 ZPLD1 ZSWIM6
